Gene lists read by software from the paper's tables and supplementary files (Rummagene). Names were converted to human gene symbols, whatever the organism studied; row order is not kept.

Genes (19): BDNF CCR3 CCR4 CCR5 CCR6 CD69 CIITA GAPDH IL10 IL17A IL4 IL6 MBP MOG MRC1 NTF3 RFX5 RFXANK RFXAP
Column: ADVS-11-2304648-s002.xlsx-Sheet1-Table_S1_sequences_of_primers_in_qRT-PCR

Paper: PMC10797491
